Paper: PMC10906230
Source: Rummagene, which extracts columns of genes from supplementary tables. Genes are given as human symbols even where the study used another organism, and not in the table's order.

Column: jciinsight-9-176479-s163.pdf-1-Unnamed_0
Genes (74): ATF3, DUSP1, SMOC1, DUSP5, EFNA5, MFAP2, TMEM100, IGF2, SLC38A5, CPXM2, GOLGA8M, PPP1R1B, MARCKSL1, GDPD3, PTGDS, PERP, HS6ST2, THBS2, PROK1, LYPLAL1, PENK, GCA, ITGA8, EDN3, CCDC3, TMEM132C, RTN4RL2, KCP, CCN1, IGF1, NXPH3, ITGBL1, FAM13C, ACHE, PDZD4, C4A, BEX2, HGF, PNMT, TNFSF13, MMP7, LBH, NR4A1, MEGF6, PTN, GGACT, PPIF, RASD1, ASB5, CXCL13, PLAC9, NSUN7, FOSB, PCDH17, FOS, A2M, PTGS2, RPE65, LTBP2, BGN, CCN2, CAPN6, GCHFR, LRRC17, C1QL1, ADNP2, SLC15A2, CCN3, KLF2, AFF2, ID1, CFD, NELL2, MOXD1
